Paper: PMC13669358
Gene lists read by software from the paper's tables and supplementary files (Rummagene). Names were converted to human gene symbols, whatever the organism studied; row order is not kept.

Column: 41467_2026_74239_MOESM3_ESM.xlsx-SupplData_2-Unnamed_1; 41467_2026_74239_MOESM3_ESM.xlsx-SupplData_6-OCM_locus
Genes (89): AHCY, CUBN, GART, FOLH1, PEMT, ALDH1L1, APIP, TCN1, CA9, CPS1, MTHFR, LDHAL6B, GABBR2, AHCYL1, CA6, MMUT, MSRA, CHDH, DHFR, AARS1, TAT, CDO1, PCMT1, DNMT3A, GNMT, MTRR, MDH2, SLC19A1, FTCD, MTHFD1, PON1, SIN3A, MTHFD2, LDHB, CA8, ALDH7A1, SHMT1, SLC25A26, CA4, MTR, AMT, DNMT1, PSPH, ALDH1L2, MAT2A, SRM, SYT9, MAT2B, MTHFD2L, FPGS, FIGN, TYMS, MTAP, MTHFD1L, MDH1, AHCYL2, ATIC, RFC1, CBS, CA7, PM20D1, MRI1, CA12, PRICKLE2, SHMT2, GAMT, DNMT3L, IL4I1, TCN2, CTH, DHFR2, GOT1, TRDMT1, OCLN, AMD1, PLD2, GLRX, ADI1, MAT1A, DNMT3B, ENOPH1, MTHFS, MTFMT, VSIG2, CA5A, GOT2, PLD1, SIN3B, FUT2

Column: 41467_2026_74239_MOESM3_ESM.xlsx-SupplData_3-Unnamed_0; 41467_2026_74239_MOESM3_ESM.xlsx-SupplData_5-Unnamed_1
Genes (6): PLD2, AHCYL1, CA8, PRICKLE2, GABBR2, CBS
